Paper: PMC7347869 (part 2 of 2)
Source: Rummagene, which extracts columns of genes from supplementary tables. Genes are given as human symbols even where the study used another organism, and not in the table's order.

Column: 42003_2020_1077_MOESM3_ESM.xlsx-Sup_Data_9-Unnamed_22
Caption: We received resected tumor materials from n = **1**  Supplementary Data
Genes (13): CDK12, ERBB2, FBXL20, GRB7, IKZF3, MED1, MIEN1, NEUROD2, PGAP3, PNMT, PPP1R1B, STARD3, TCAP

Column: 42003_2020_1077_MOESM3_ESM.xlsx-Sup_Data_9-Unnamed_24
Caption: We received resected tumor materials from n = **1**  Supplementary Data
Genes (131): ABCC5, ABCF3, ACTL6A, ACTRT3, ADIPOQ, AHSG, ALG3, AP2M1, ATP11B, ATP13A3, ATP13A4, ATP13A5, B3GNT5, BCL6, CAMK2N2, CCDC39, CCDC50, CHRD, CLCN2, CLDN1, CLDN11, CLDN16, CPN2, CRYGS, DCUN1D1, DGKG, DNAJB11, DNAJC19, DVL3, ECE2, ECT2, EHHADH, EIF2B5, EIF4A2, EIF4G1, EIF5A2, EPHB3, ETV5, FAM131A, FETUB, FGF12, FNDC3B, FXR1, GHSR, GNB4, GOLIM4, GP5, GPR160, HES1, HRG, HTR3C, HTR3D, HTR3E, IGF2BP2, IL1RAP, KCNMB2, KCNMB3, KLHL24, KLHL6, KNG1, LAMP3, LIPH, LPP, LRRC15, LRRC31, LRRC34, MAGEF1, MAP3K13, MAP6D1, MASP1, MB21D2, MCCC1, MCF2L2, MECOM, MFN1, MRPL47, MYNN, NAALADL2, NCEH1, NDUFB5, NLGN1, OPA1, OSTN, P3H2, PARL, PDCD10, PEX5L, PHC3, PIK3CA, PLAAT1, PLD1, POLR2H, PRKCI, PSMD2, RFC4, RPL22L1, RPL39L, RTP1, RTP2, RTP4, SAMD7, SEC62, SENP2, SERPINI1, SERPINI2, SKIL, SLC2A2, SLC7A14, SOX2, SPATA16, SST, ST6GAL1, TBCCD1, TBL1XR1, THPO, TMEM207, TMEM41A, TNFSF10, TNIK, TP63, TPRG1, TRA2B, TTC14, USP13, UTS2B, VPS8, WDR49, YEATS2, ZBBX, ZMAT3, ZNF639

Column: 42003_2020_1077_MOESM3_ESM.xlsx-Sup_Data_9-Unnamed_25
Caption: We received resected tumor materials from n = **1**  Supplementary Data
Genes (16): ADCY8, CCN4, COL22A1, DNAAF11, EFR3A, FAM135B, KCNQ3, KHDRBS3, NDRG1, OC90, PHF20L1, SLA, ST3GAL1, TG, TMEM71, ZFAT

Column: 42003_2020_1077_MOESM3_ESM.xlsx-Sup_Data_9-Unnamed_26
Caption: We received resected tumor materials from n = **1**  Supplementary Data
Genes (36): ATP6V0D2, CA1, CA13, CA2, CA3, CHMP4C, CNBD1, CNGB3, CPNE3, DCAF4L2, E2F5, FABP4, FABP5, FABP9, HEY1, IL7, IMPA1, LRRCC1, MMP16, MRPS28, PAG1, PMP2, PSKH2, RALYL, RBIS, RMDN1, SLC10A5, SLC7A13, SNX16, STMN2, TPD52, WWP1, ZBTB10, ZC2HC1A, ZFAND1, ZNF704

Column: 42003_2020_1077_MOESM3_ESM.xlsx-Sup_Data_9-Unnamed_27
Caption: We received resected tumor materials from n = **1**  Supplementary Data
Genes (86): ABRA, ANGPT1, ANKRD46, ATP6V1C1, AZIN1, BAALC, CCNE2, CDH17, CFAP418, CIBAR1, COX6C, CPQ, CSMD3, CTHRC1, DCAF13, DCSTAMP, DPY19L4, DPYS, EBAG9, EIF3E, EMC2, ENY2, ERICH5, ESRP1, FBXO43, FZD6, GDF6, GEM, GRHL2, INTS8, KCNS2, KCNV1, KLF10, LAPTM4B, LRP12, MATN2, MTDH, MTERF3, NCALD, NDUFAF6, NECAB1, NIPAL2, NUDCD1, ODF1, OSR2, OTUD6B, OXR1, PABPC1, PDP1, PIP4P2, PKHD1L1, PLEKHF2, POLR2K, POP1, PTDSS1, RAD54B, RBM12B, RGS22, RIDA, RIMS2, RNF19A, RPL30, RRM2B, RSPO2, RUNX1T1, SDC2, SLC25A32, SLC26A7, SNX31, SPAG1, STK3, SYBU, TMEM64, TMEM67, TMEM74, TP53INP1, TRHR, TRPS1, TSPYL5, UBR5, UQCRB, VIRMA, VPS13B, YWHAZ, ZFPM2, ZNF706

Column: 42003_2020_1077_MOESM3_ESM.xlsx-Sup_Data_9-Unnamed_28
Caption: We received resected tumor materials from n = **1**  Supplementary Data
Genes (37): AKIRIN1, BMP8A, BMP8B, CAP1, COL9A2, EXO5, FHL3, GJA9, HEYL, HPCAL4, INPP5B, KCNQ4, MACF1, MFSD2A, MYCBP, MYCL, NDUFS5, NFYC, NT5C1A, OXCT2, PABPC4, POU3F1, PPIE, PPT1, RHBDL2, RIMS3, RLF, RRAGC, SF3A3, SMAP2, TMCO2, TRIT1, UTP11, ZFP69, ZFP69B, ZMPSTE24, ZNF684

Column: 42003_2020_1077_MOESM3_ESM.xlsx-Sup_Data_9-Unnamed_29
Caption: We received resected tumor materials from n = **1**  Supplementary Data
Genes (41): ALDOC, ANKRD13B, BLTP2, CORO6, CRYBA1, DHRS13, ERAL1, FAM222B, FLOT2, FOXN1, GIT1, IFT20, MYO18A, NEK8, NLK, NUFIP2, PHF12, PIGS, PIPOX, POLDIP2, PROCA1, RAB34, RPL23A, SARM1, SDF2, SEBOX, SEZ6, SLC13A2, SLC46A1, SPAG5, SSH2, SUPT6H, TAOK1, TLCD1, TMEM97, TNFAIP1, TP53I13, TRAF4, UNC119, VMA12, VTN

Column: 42003_2020_1077_MOESM3_ESM.xlsx-Sup_Data_9-Unnamed_30
Caption: We received resected tumor materials from n = **1**  Supplementary Data
Genes (132): ACHE, ACTL6B, AGFG2, ALKBH4, AP1S1, AP4M1, ARMC10, ARPC1A, ARPC1B, ASNS, ATP5MF, ATXN7L1, AZGP1, BAIAP2L1, BCAP29, BHLHA15, BRI3, BUD31, CBLL1, CLDN15, CNPY4, COG5, COL26A1, COPS6, CPSF4, CUX1, CYP3A4, CYP3A43, CYP3A5, CYP3A7, DLD, DLX5, DLX6, DNAJB9, DNAJC2, DUS4L, EPHB4, EPO, FBXL13, FBXO24, FIS1, GAL3ST4, GIGYF1, GJC3, GNB2, GPC2, GPR22, HBP1, IFT22, KMT2E, LAMB1, LAMB4, LHFPL3, LMTK2, LRCH4, LRRC17, LRWD1, MCM7, MEPCE, MOGAT3, MOSPD3, MUC17, MYL10, NAMPT, NAPEPLD, NAT16, NPTX2, NRCAM, NYAP1, OR2AE1, ORAI2, ORC5, PCOLCE, PDAP1, PIK3CG, PILRA, PILRB, PLOD3, PMPCB, PNPLA8, POLR2J, POLR2J2, POLR2J3, POP7, PPP1R35, PRKAR2B, PRKRIP1, PSMC2, PTCD1, PUS7, PVRIG, RASA4, RELN, RINT1, SDHAF3, SERPINE1, SH2B2, SLC12A9, SLC26A3, SLC26A4, SLC26A5, SMURF1, SRPK2, SRRT, STAG3, SYPL1, TAC1, TAF6, TFR2, THAP5, TMEM130, TRAPPC14, TRIM4, TRIM56, TRIP6, TRRAP, TSC22D4, UFSP1, UPK3BL1, VGF, ZAN, ZBED8L, ZCWPW1, ZKSCAN1, ZKSCAN5, ZNF3, ZNF394, ZNF655, ZNF789, ZNHIT1, ZSCAN21, ZSCAN25

Column: 42003_2020_1077_MOESM3_ESM.xlsx-Sup_Data_9-Unnamed_31
Caption: We received resected tumor materials from n = **1**  Supplementary Data
Genes (103): ABRACL, ADAT2, ADGB, ADGRG6, AHI1, AIG1, AKAP7, ALDH8A1, ARFGEF3, ARG1, ARHGAP18, BCLAF1, C6orf58, CCDC28A, CCN2, CENPW, CITED2, CLVS2, ECHDC1, ECT2L, ENPP1, ENPP3, EPB41L2, EPM2A, EYA4, FABP7, FBXO30, FUCA2, GRM1, HBS1L, HDDC2, HEBP2, HECA, HEY2, HINT3, HIVEP2, IFNGR1, IL20RA, IL22RA2, KIAA0408, L3MBTL3, LAMA2, LTV1, MAP3K5, MAP7, MED23, MOXD1, MTCL3, MTFR2, MYB, NCOA7, NKAIN2, NMBR, OLIG3, OR2A4, PBOV1, PDE7B, PERP, PEX3, PEX7, PHACTR2, PKIB, PLAGL1, PTPRK, RAB32, REPS1, RNF146, RNF217, RPS12, RSPO3, SAMD3, SAMD5, SASH1, SF3B5, SGK1, SHPRH, SLC18B1, SLC2A12, SLC35D3, SMPDL3A, STX11, STX7, STXBP5, TAAR1, TAAR2, TAAR5, TAAR6, TAAR8, TAAR9, TBPL1, TCF21, THEMIS, TMEM200A, TMEM244, TNFAIP3, TPD52L1, TRDN, TRMT11, TXLNB, UTRN, VNN1, VNN2, VTA1

Column: 42003_2020_1077_MOESM3_ESM.xlsx-Sup_Data_9-Unnamed_32
Caption: We received resected tumor materials from n = **1**  Supplementary Data
Genes (133): AARS2, ABCC10, ADGRF1, ADGRF4, ADGRF5, BAG2, BEND6, BICRAL, BMP5, BYSL, CAPN11, CCND3, CD2AP, CDC5L, CENPQ, CILK1, CLIC5, CNPY3, COL21A1, CRIP3, CRISP1, CRISP2, CRISP3, CUL7, CYP39A1, DEFB110, DEFB112, DEFB113, DEFB114, DLK2, DNPH1, DRC5, DST, EFHC1, ELOVL5, ENPP4, ENPP5, FBXO9, FOXP4, FRS3, GCLC, GCM1, GFRAL, GNMT, GSTA1, GSTA2, GSTA3, GSTA4, GSTA5, GTPBP2, GUCA1A, GUCA1B, HCRTR2, HMGCLL1, HSP90AB1, IL17A, IL17F, KHDRBS2, KIAA1586, KLC4, KLHDC3, KLHL31, LGSN, LRRC1, LRRC73, MAD2L1BP, MCM3, MDFI, MEA1, MED20, MEP1A, MLIP, MMUT, MRPL14, MRPL2, MRPS10, MRPS18A, NCR2, NFKBIE, OPN5, PAQR8, PEX6, PGC, PGK2, PHF3, PKHD1, PLA2G7, POLH, POLR1C, PPP2R5D, PRICKLE4, PRIM2, PRPH2, PTCHD4, PTCRA, PTK7, PTP4A1, RAB23, RCAN2, RHAG, RPL7L1, RRP36, RSPH9, RUNX2, SACK1B, SLC22A7, SLC25A27, SLC29A1, SLC35B2, SPATS1, SRF, SUPT3H, TAF8, TBCC, TDRD6, TFAP2B, TFAP2D, TFEB, TINAG, TJAP1, TMEM14A, TMEM63B, TNFRSF21, TRAM2, TRERF1, TTBK1, UBR2, USP49, VEGFA, XPO5, YIPF3, ZNF318, ZNF451

Column: 42003_2020_1077_MOESM3_ESM.xlsx-Sup_Data_10-Unnamed_5
Caption: We received resected tumor materials from n = **1**  Supplementary Data
Genes (6): GPATCH3, GPN2, NR0B2, PIGV, SFN, ZDHHC18

Column: 42003_2020_1077_MOESM3_ESM.xlsx-Sup_Data_10-Unnamed_14
Caption: We received resected tumor materials from n = **1**  Supplementary Data
Genes (264): ABHD5, ACAA1, ACVR2B, ALS2CL, ANKRD28, ANO10, ARL8B, ARPC4, ARPP21, ATG7, ATP2B2, ATRIP, AZI2, BHLHE40, BRK1, BRPF1, BTD, CAMK1, CAMP, CAND2, CAPN7, CAV3, CCDC12, CCDC13, CCDC174, CCDC51, CCK, CCR1, CCR2, CCR3, CCR4, CCR5, CCR8, CCR9, CCRL2, CDC25A, CDCP1, CHCHD4, CHL1, CIDEC, CLASP2, CLEC3B, CMC1, CMTM6, CMTM7, CMTM8, CNOT10, CNTN4, CNTN6, COLQ, CPNE9, CRBN, CRELD1, CRIPTO, CRTAP, CSPG5, CSRNP1, CTDSPL, CTNNB1, CX3CR1, CXCR6, CYP8B1, DAZL, DCLK3, DHX30, DLEC1, DPH3, DYNC1LI1, EAF1, EDEM1, EFHB, EIF1B, ELP6, EMC3, ENTPD3, EOMES, EPM2AIP1, EXOG, EXOSC7, FAM194C, FANCD2, FANCD2OS, FBLN2, FBXL2, FBXW12, FGD5, FYCO1, GADL1, GALNT15, GHRL, GLB1, GOLGA4, GORASP1, GPD1L, GRIP2, GRM7, HACL1, HDAC11, HHATL, HIGD1A, HRH1, IL17RC, IL17RE, IL5RA, IQSEC1, IRAK2, ITGA9, ITPR1, JAGN1, KAT2B, KCNH8, KIAA1143, KIF15, KIF9, KLHL18, KLHL40, LARS2, LHFPL4, LIMD1, LMCD1, LRRC2, LRRC3B, LRRFIP2, LRRN1, LSM3, LTF, LYZL4, LZTFL1, MAP4, METTL6, MKRN2, MLH1, MOBP, MRPS25, MTMR14, MYD88, MYL3, MYRIP, NBEAL2, NEK10, NGLY1, NKIRAS1, NKTR, NME6, NR1D2, NR2C2, NUP210, OGG1, OSBPL10, OXNAD1, OXSM, OXSR1, OXTR, PDCD6IP, PLCD1, PLCL2, PLXNB1, POMGNT2, PPARG, PRRT3, PRSS50, PTH1R, PTPN23, RAB5A, RAD18, RAF1, RARB, RBMS3, RBSN, RFTN1, RPL14, RPL15, RPL32, RPSA, RPUSD3, RTP3, SACM1L, SATB1, SCAP, SCN10A, SCN11A, SCN5A, SEC13, SEC22C, SETD2, SETD5, SETMAR, SGO1, SH3BP5, SHISA5, SLC22A13, SLC22A14, SLC25A38, SLC4A7, SLC6A1, SLC6A11, SLC6A20, SLC6A6, SMARCC1, SNRK, SPINK8, SRGAP3, SS18L2, SSUH2, STAC, STT3B, SUMF1, SUSD5, SYN2, TADA3, TAMM41, TATDN2, TBC1D5, TCAIM, TGFBR2, TGM4, THRB, THUMPD3, TIMP4, TMA7, TMEM158, TMEM40, TMEM42, TMEM43, TMIE, TOP2B, TRAK1, TRANK1, TREX1, TRIM71, TRNT1, TSEN2, TTC21A, TTLL3, UBE2E1, UBE2E2, UBP1, ULK4, VGLL4, VHL, VILL, VIPR1, WDR48, WNT7A, XCR1, XIRP1, XPC, XYLB, ZBTB47, ZCWPW2, ZDHHC3, ZKSCAN7, ZNF197, ZNF35, ZNF385D, ZNF445, ZNF501, ZNF502, ZNF589, ZNF619, ZNF620, ZNF621, ZNF660, ZNF662

Column: 42003_2020_1077_MOESM3_ESM.xlsx-Sup_Data_10-Unnamed_15
Caption: We received resected tumor materials from n = **1**  Supplementary Data
Genes (133): ABCC5, ABCF3, ACAP2, ACTL6A, ADIPOQ, AHSG, ALG3, AP2M1, APOD, ATP11B, ATP13A3, ATP13A4, ATP13A5, B3GNT5, BCL6, BDH1, CAMK2N2, CCDC39, CCDC50, CEP19, CHRD, CLCN2, CLDN1, CLDN16, CPN2, CRYGS, DCUN1D1, DGKG, DLG1, DNAJB11, DNAJC19, DRC9, DVL3, DYNLT2B, ECE2, EHHADH, EIF2B5, EIF4A2, EIF4G1, EPHB3, ETV5, FAM131A, FAM43A, FBXO45, FETUB, FGF12, FXR1, FYTTD1, GNB4, GP5, HES1, HRG, HTR3C, HTR3D, HTR3E, IGF2BP2, IL1RAP, KCNMB3, KLHL24, KLHL6, KNG1, LAMP3, LIPH, LMLN, LPP, LRCH3, LRRC15, LSG1, MAGEF1, MAP3K13, MAP6D1, MASP1, MB21D2, MCCC1, MCF2L2, MELTF, MFN1, MRPL47, MUC20, MUC4, NCBP2, NDUFB5, NRROS, OPA1, OSTN, P3H2, PAK2, PARL, PCYT1A, PEX5L, PIGX, PIGZ, PIK3CA, PLAAT1, POLR2H, PPP1R2, PSMD2, RFC4, RNF168, RPL35A, RPL39L, RTP1, RTP2, RTP4, RUBCN, SENP2, SENP5, SLC51A, SMCO1, SOX2, SST, ST6GAL1, TBCCD1, TFRC, THPO, TM4SF19, TMEM207, TMEM41A, TMEM44, TNK2, TP63, TPRG1, TRA2B, TTC14, UBXN7, USP13, UTS2B, VPS8, WDR53, XXYLT1, YEATS2, ZDHHC19, ZNF639

Column: 42003_2020_1077_MOESM3_ESM.xlsx-Sup_Data_10-Unnamed_16
Caption: We received resected tumor materials from n = **1**  Supplementary Data
Genes (35): ACTRT3, BCHE, CLDN11, ECT2, EIF5A2, FNDC3B, GHSR, GOLIM4, GPR160, LRRC31, LRRC34, MECOM, MYNN, NAALADL2, NCEH1, NLGN1, PDCD10, PHC3, PLD1, PRKCI, RPL22L1, SAMD7, SEC62, SERPINI1, SERPINI2, SI, SKIL, SLC2A2, SLC7A14, SLITRK3, SPATA16, TNFSF10, TNIK, WDR49, ZBBX

Column: 42003_2020_1077_MOESM3_ESM.xlsx-Sup_Data_10-Unnamed_17
Caption: We received resected tumor materials from n = **1**  Supplementary Data
Genes (180): ABCB8, ABCF2, ACTR3B, ADCK2, AGAP3, AGK, AKR1B1, AKR1B10, AKR1D1, ARHGEF5, ASB10, ASIC3, ATG9B, ATP6V0A4, ATP6V0E2, BPGM, BRAF, C7orf33, CALD1, CASP2, CDK5, CEP41, CHCHD3, CHRM2, CLCN1, CLEC2L, CLEC5A, CNOT4, CNPY1, CNTNAP2, COPG2, CPA1, CPA2, CPA4, CPA5, CREB3L2, CRYGN, CTAGE6, CUL1, CYREN, DENND11, DENND2A, DGKI, DNAJB6, DPP6, DYNC2I1, EN2, EPHA1, EPHB6, ESYT2, EXOC4, EZH2, FAM131B, FAM180A, FASTK, GALNT11, GALNTL5, GBX1, GIMAP1, GIMAP2, GIMAP4, GIMAP5, GIMAP6, GIMAP7, GIMAP8, GSTK1, HIPK2, HTR5A, IFT56, INSIG1, KCNH2, KDM7A, KEL, KIAA1549, KLF14, KLRG2, KMT2C, KRABD3, LMBR1, LRGUK, LRRC61, LUC7L2, MEST, MGAM, MKLN1, MKRN1, MNX1, MRPS33, MTPN, NCAPG2, NDUFB2, NOBOX, NOM1, NOS3, NUB1, NUP205, OR2A1, OR2A12, OR2A14, OR2A2, OR2A25, OR2A42, OR2A5, OR2A7, OR2F1, OR2F2, OR6B1, OR6V1, OR9A2, OR9A4, PARP12, PAXIP1, PDIA4, PIP, PLXNA4, PODXL, PRKAG2, PRSS1, PRSS2, PRSS58, PTN, PTPRN2, RAB19, RARRES2, RBM33, REPIN1, RHEB, RNF32, SHH, SLC13A4, SLC35B4, SLC37A3, SLC4A2, SMARCD3, SOFU1, SSBP1, SSMEM1, STRA8, SVOPL, TAS2R3, TAS2R38, TAS2R39, TAS2R4, TAS2R40, TAS2R41, TAS2R5, TAS2R60, TBXAS1, TCAF1, TCAF2, TMEM139, TMEM140, TMEM176A, TMEM176B, TMEM209, TMUB1, TPK1, TRIM24, TRPV5, TRPV6, TSGA13, UBE3C, VIPR2, WDR86, WDR91, WEE2, XRCC2, ZC3HAV1, ZC3HAV1L, ZNF212, ZNF282, ZNF398, ZNF425, ZNF467, ZNF746, ZNF775, ZNF777, ZNF783, ZNF786, ZYX

Column: 42003_2020_1077_MOESM3_ESM.xlsx-Sup_Data_10-Unnamed_20
Caption: We received resected tumor materials from n = **1**  Supplementary Data
Genes (312): AASS, ACHE, ACTL6B, ADCK2, AGFG2, AGK, AHCYL2, AKR1B1, AKR1B10, AKR1D1, ALKBH4, ANKRD7, AP1S1, AP4M1, ARF5, ARHGEF5, ARMC10, ARPC1A, ARPC1B, ASB15, ASZ1, ATP5MF, ATP6V0A4, ATP6V1F, ATXN7L1, AZGP1, BAIAP2L1, BCAP29, BHLHA15, BPGM, BRAF, BRI3, BUD31, CADPS2, CALD1, CALU, CAPZA2, CASP2, CAV1, CAV2, CBLL1, CCDC136, CEP41, CFTR, CHCHD3, CHRM2, CLCN1, CLDN15, CLEC2L, CLEC5A, CNOT4, CNPY4, CNTNAP2, COG5, COL26A1, COPG2, COPS6, CPA1, CPA2, CPA4, CPA5, CPED1, CPSF4, CREB3L2, CTAGE6, CTTNBP2, CUX1, CYP3A4, CYP3A43, CYP3A5, CYP3A7, CYREN, DENND11, DENND2A, DGKI, DLD, DNAJB9, DNAJC2, DOCK4, DUS4L, EPHA1, EPHB4, EPHB6, EPO, EXOC4, FAM131B, FAM180A, FAM3C, FBXL13, FBXO24, FEZF1, FIS1, FLNC, FOXP2, FSCN3, GAL3ST4, GARIN1A, GARIN1B, GCC1, GIGYF1, GJC3, GNB2, GPC2, GPR22, GPR37, GPR85, GRM8, GSTK1, HBP1, HILPDA, HIPK2, HYAL4, IFRD1, IFT22, IFT56, IMMP2L, IMPDH1, ING3, IQUB, IRF5, KCND2, KDM7A, KEL, KIAA1549, KLF14, KLRG2, KMT2E, LAMB1, LAMB4, LEP, LHFPL3, LMOD2, LMTK2, LRCH4, LRGUK, LRRC17, LRRC4, LRRN3, LRWD1, LSM8, LSMEM1, LUC7L2, MCM7, MDFIC, MEPCE, MEST, MET, METTL2B, MGAM, MKLN1, MKRN1, MOGAT3, MOSPD3, MRPS33, MTPN, MUC17, MYL10, NAMPT, NAPEPLD, NAT16, NDUFA5, NDUFB2, NOBOX, NPTX2, NRCAM, NRF1, NUP205, NYAP1, OPN1SW, OR2A1, OR2A12, OR2A14, OR2A2, OR2A25, OR2A42, OR2A5, OR2A7, OR2AE1, OR2F1, OR2F2, OR6B1, OR6V1, OR9A2, OR9A4, ORAI2, ORC5, PARP12, PAX4, PCOLCE, PDAP1, PIK3CG, PILRA, PILRB, PIP, PLOD3, PLXNA4, PMPCB, PNPLA8, PODXL, POLR2J, POLR2J2, POLR2J3, POP7, POT1, PPP1R35, PPP1R3A, PRKAR2B, PRKRIP1, PRSS1, PRSS2, PRSS58, PSMC2, PTCD1, PTN, PTPRZ1, PUS7, PVRIG, RAB19, RASA4, RBM28, RELN, RINT1, RNF133, RNF148, SERPINE1, SH2B2, SLC12A9, SLC13A1, SLC13A4, SLC26A3, SLC26A4, SLC26A5, SLC35B4, SLC37A3, SMO, SMURF1, SND1, SOFU1, SPAM1, SRPK2, SRRT, SSBP1, SSMEM1, ST7, STAG3, STRA8, STRIP2, SVOPL, SYPL1, TAF6, TAS2R16, TAS2R3, TAS2R38, TAS2R39, TAS2R4, TAS2R40, TAS2R41, TAS2R5, TAS2R60, TBXAS1, TCAF1, TCAF2, TES, TFEC, TFR2, THAP5, TMEM130, TMEM139, TMEM140, TMEM168, TMEM209, TNPO3, TPK1, TRAPPC14, TRIM24, TRIM4, TRIM56, TRIP6, TRPV5, TRPV6, TRRAP, TSC22D4, TSGA13, TSPAN12, TSPAN33, UBE2H, UFSP1, UPK3BL1, VGF, WASL, WDR91, WEE2, WNT16, WNT2, ZAN, ZBED8L, ZC3HAV1, ZC3HAV1L, ZC3HC1, ZCWPW1, ZKSCAN1, ZKSCAN5, ZNF277, ZNF3, ZNF394, ZNF655, ZNF789, ZNF800, ZNHIT1, ZSCAN21, ZSCAN25, ZYX

Column: 42003_2020_1077_MOESM3_ESM.xlsx-Sup_Data_11-Supplementary_Data_11_counts_and_percentages_of_altered_samples_per_gene_per_molecular_subtype_and_per_sample_origin
Caption: We received resected tumor materials from n = **1**  Supplementary Data
Genes (48): APC, ATM, ATR, BAP1, BRCA1, BRCA2, CCND3, CDKN2A, CDKN2B, CTNNB1, DNMT3A, EGFR, ERBB2, ERBB3, ERCC1, ERCC2, FBXW7, FGFR3, FH, FLCN, GATA3, INPP4B, KIT, KRAS, LRP1B, MET, MSH3, MYC, NF1, NF2, NOTCH1, PDGFRA, PIK3CA, PIK3CB, PIK3R1, PTCH1, PTEN, RAD50, RB1, SETD2, SH2B3, STAG2, STK11, TOP2A, TP53, TSC1, TSC2, VEGFA

Column: 42003_2020_1077_MOESM3_ESM.xlsx-Sup_Data_15-Unnamed_1
Caption: We received resected tumor materials from n = **1**  Supplementary Data
Genes (11): APC, ATM, BRCA1, ERBB3, FBXW7, FLCN, KRAS, MSH3, PIK3CA, RAD50, TP53

Column: 42003_2020_1077_MOESM3_ESM.xlsx-Sup_Data_15-Unnamed_21
Caption: We received resected tumor materials from n = **1**  Supplementary Data
Genes (14): APC, ATM, BRCA1, DNMT3A, FBXW7, KRAS, LRP1B, MET, MSH3, NOTCH1, PTCH1, PTEN, RAD50, TP53

Column: 42003_2020_1077_MOESM3_ESM.xlsx-Sup_Data_15-Unnamed_31
Caption: We received resected tumor materials from n = **1**  Supplementary Data
Genes (15): APC, BRCA2, CTNNB1, EGFR, ERBB3, FH, KIT, LRP1B, MSH3, NF1, PIK3CA, PIK3CB, RAD50, TOP2A, TSC1

Column: 42003_2020_1077_MOESM3_ESM.xlsx-Sup_Data_15-Unnamed_71
Caption: We received resected tumor materials from n = **1**  Supplementary Data
Genes (10): APC, ATR, BRCA2, ERBB3, FBXW7, MSH3, PTEN, RAD50, TOP2A, TSC2
